Paper: PMC6090711
Gene lists read by software from the paper's tables and supplementary files (Rummagene). Names were converted to human gene symbols, whatever the organism studied; row order is not kept.

Column: 12916_2018_Article_1119.nxml--Gene
Caption: 0.657 and the MR-Egger analysis did not observe any statistically significant causal effect (OR 0.8**3**)  Summary of genetic variants used as instrumental variables in summary statistics approachCYP2R1AMDHD1NADSYN1/ DHCR7CYP24A1GCSEC23A
Genes (5): AMDHD1 CYP24A1 CYP2R1 GC SEC23A
